Gene lists read by software from the paper's tables and supplementary files (Rummagene). Names were converted to human gene symbols, whatever the organism studied; row order is not kept.

Genes (51): GSTM3, SERF1A, DCK, CENPA, GPR180, NDC80, PRC1, OXCT1, MTDH, NMU, RFC4, DIAPH3, AP2B1, COL4A2, FGF18, TSPYL5, ECI2, BBC3, GMPS, STK32B, CMC2, SLC2A3, SCUBE2, FBXO31, RUNDC1, CCN4, DHX58, DTL, ZNF385B, ECT2, EGLN1, MCM6, RTN4RL1, UCHL5, MS4A7, TMEM74B, ESM1, PALM2AKAP2, EXT1, MMP9, CDCA7, ORC6, GNAZ, FLT1, CCNE2, IGFBP5, CDC42BPA, TGFB3, QSOX2, RAB6B, TMEFF1
Column: bcr3444.nxml--Gene_symbol
Caption: cell signalling with particular roles in growth, differentiation, adhesion, motility and death of cells [3**5**]  Receptor tyrosine kinases associated with poor survival in the basal molecular subtypeEPHA5FGFR1FGFR3VEGFR1PDGFRβTIE1

Genes (5): FLT1, EPHA5, TIE1, FGFR3, FGFR1
Column: bcr3444.nxml--Gene_name

Genes (56): MST1R, NTRK2, KDR, EPHB2, INSR, EPHB4, INSRR, LMTK1, AXL, PDGFRA, PDGFRB, EPHB6, PTK7, EPHA6, EPHA2, ROR1, EPHB3, DDR1, STYK1, TYRO3, MET, EPHA1, EPHB1, ALK, EPHA5, NTRK3, LMTK2, ERBB3, FGFR4, MERTK, LTK, FLT4, ROR2, FGFR1, EPHA7, CSF1R, ERBB2, NTRK1, FGFR3, EGFR, IGF1R, FGFR2, EPHA3, RYK, TIE1, EPHA8, EPHA4, KIT, ROS1, FLT1, ERBB4, DDR2, FLT3, RET, MUSK, TEK
Column: bcr3444-S2.XLS-Supplementary_table_5-Gene_Symbol
Caption: 58 kinases have been classified as receptor type and are listed in Additional file **2**  Additional file 2The 58 RTKs examined using BreastMark  Click here for file

Paper: PMC3978487
